Source: Rummagene, which extracts columns of genes from supplementary tables. Genes are given as human symbols even where the study used another organism, and not in the table's order.

Genes (22): CXCL5 CSF1 CXCL9 IL4 IL13 KITLG CCL2 IL15 EGF VEGFA CCL17 CCL1 IGF1 CSF2 IL10 CCL15 IL3 CCL8 CSF3 IL5 CCL7 IL7
Column: 41375_2023_1897_MOESM3_ESM.pdf-11-IL-6
Caption: non-canonical E-selectin ligands compared to those of newly diagnosed or complete remission patients (Fig. **1**)  Supplementary figures

Paper: PMC10244167
